Gene lists read by software from the paper's tables and supplementary files (Rummagene). Names were converted to human gene symbols, whatever the organism studied; row order is not kept.

Genes (10): GSTA1 ADH4 IGFBP3 ESR1 CYP2E1 CXCL8 ADH1A UGT2B7 CAT SPP1
Column: 12672_2025_Article_2051.nxml-Table_2-Gene

Genes (10): SPP1 ESR1 CYP2E1 THBS1 ADH1A CXCL8 GSTA1 UGT2B7 CAT IGFBP3
Column: 12672_2025_Article_2051.nxml-Table_3-Unnamed_1

Paper: PMC11889291
